Source: Rummagene, which extracts columns of genes from supplementary tables. Genes are given as human symbols even where the study used another organism, and not in the table's order.

Genes (6): MYC, LRP1, RREB1, USP12, FKBP5, SLCO2A1
Column: 41467_2024_Article_47399.nxml-Table_2-Putative_target_gene_s_b

Genes (56): BCL11B, GOLGA8N, TBX3, IGFBP3, GOT1, HSPG2, LSS, SRPK1, FMN2, VAV2, ATXN10, CEBPB, B3GNT8, LY86, BORCS7, PRICKLE2, MYL12A, CUX2, RUNX2, MLH1, HPGD, ANO1, IRS2, ZNF774, MYC, NTN4, SENP8, CDKN2B, ADAMTS9, COL4A2, ACTRT3, TGIF1, KIF20B, SPATC1L, PCNT, USP12, MTAP, SLCO2A1, MYL12B, LRRC34, PPP1R21, LCT, WNT7B, CELA3B, PANK1, BMP7, RBM38, CNTN2, PTGER3, GOLGA4, LGR6, CIB1, AS3MT, MYNN, TNFSF18, OR2I1
Column: 41467_2024_Article_47399.nxml-Table_3-Gene

Genes (80): SMAD3, GNAS, TRPC6, PLEKHG6, PTPN1, CDH1, ATF1, FASTKD4, BMP4, PARD6B, ZFP90, TET2, BAMBI, WNT4, EDN1, NIN, TSPAN8, STK39, FDX1, UGT8, TRIM4, TERT, RIBC2, METRNL, BRD3, CERS5, PDGFB, TMBIM1, ABHD12B, TFEB, ACTR1B, POU5F1B, ZNF584, HIVEP1, SMAD9, STMN3, FUT2, MYH7B, ZMIZ1, MAP1LC3A, BOC, TMEM258, DCBLD1, ABHD11, FUT3, NXN, SOX9, CDX1, ENTPD7, BCL9L, ERGIC1, TOX2, PYGL, KLF5, GREM1, RBBP8NL, ASAH2B, TNS3, TCF7L2, ARHGAP20, RREB1, SMAD6, RHPN2, BMP2, LRP1, TCF21, ZNRF3, LAMC1, SFMBT1, SMAD7, NID2, GNA12, TRIM28, PREX1, DIP2B, CDKN1A, FHL3, LMOD1, DCAF12, DACT1
Column: 41467_2024_Article_47399.nxml-Table_4-Gene

Genes (72): DYNLRB1, LMOD1, ZSCAN21, BAZ1B, HSCB, GAS2L1, VPS37D, CDH1, STK36, CDKN2B, PCK1, TNFRSF1A, CD9, LRP1, GAPDH, TNS3, ZNRF3, KLF5, HSPG2, MTAP, VAMP1, STX1A, TBX3, MYL12A, FKBP5, CEBPB, CHEK2, MYL12B, MYC, BMP4, BUD23, MYNN, TCF21, CLDN4, CCDC85C, EIF4H, TAPBPL, KREMEN1, CCDC117, MKLN1, BCS1L, PLEKHG6, ZNF774, EWSR1, ACTRT3, TGIF1, BMP7, PTPN1, XBP1, NUAK2, LAMC2, RBM38, RHPN2, CTDSP1, SOX9, LAMC1, SMAD3, ZNF394, HLA-A, BCL9L, TMBIM1, CLDN3, SMAD7, LAMA5, USP12, VIL1, STK39, TCF7L2, BAMBI, LTBR, UBE2V1, RHBDD3
Column: 41467_2024_47399_MOESM4_ESM.xlsx-Supplementary_Data_10-Table_S10_List_of_72_predicted_target_genes_likely_regulated_by_distal_CCVs

Genes (47): SMAD6, ACTRT3, EPM2AIP1, SENP8, INPP5B, UBXN4, AAMP, MLH1, DSTYK, GOT1, DYNLRB1, AS3MT, CDX1, CIB1, HLA-A, ATF1, PKM, FEN1, TGFB1, RPS5, SMAD9, PPP1R21, UGT8, SLCO2A1, CSNK2B, LAMC1, MICB, GPANK1, CLDN4, DBP, NKX2-3, UBE2M, ZNF584, BOC, CNTN2, NGRN, TRIM4, SF3A3, TMEM91, PLEKHG6, GDPGP1, MZF1, TMEM258, ITIH4, TMBIM1, CDH1, PNKD
Column: 41467_2024_47399_MOESM4_ESM.xlsx-Supplementary_Data_11-Table_S11_List_of_48_predicted_target_genes_likely_regulated_by_proximal_CCVs

Genes (18): ACTR1B, FUT2, TMEM270, PRRC2A, TMBIM1, PCNT, SACK1E, MYRF, FUT3, TSPAN8, DCAF12, MYH7B, RAB3GAP1, MYNN, RREB1, SIRAL2, INPP5B, LRRC34
Column: 41467_2024_47399_MOESM4_ESM.xlsx-Supplementary_Data_12-Table_S12_List_of_22_predicted_target_genes_for_CCVs_in_coding_region

Genes (119): TMBIM1, HLA-F, EPM2AIP1, NID2, OR2AE1, CIB1, PILRB, NUDT2, GOLGA4, ARPC2, POU5F1, RBBP8NL, DCBLD1, STIMATE, PTGER3, CLDN4, SRPK1, CELA3B, ATP6V1G2, B3GNT8, PSORS1C1, POU2AF3, TRPC6, HLA-DRB1, PARD6B, PPP1R21, HIVEP1, TET2, MAP1LC3A, FHL3, BCL11B, ASAH2B, LRP1, POLR1H, RTRAF, DIP2B, PRICKLE2, RHPN2, LSS, ZFP90, MYH7B, SPATC1L, MTF1, HLA-DQB2, MYORG, HLA-DQB1, TSPAN8, POU5F1B, DACT1, METTL27, SF3A3, ACTR1B, METRNL, CCHCR1, KIF20B, YBEY, GOLGA8N, AS3MT, TRIM28, ASAH2, PYGL, ANKRD36, LMOD1, HLA-DOB, ZNF584, STK39, SMAD9, POU2AF2, FUT3, NIN, BRD3OS, PANK1, PCNT, ABHD11, PNKD, PILRA, MLH1, TRPC4AP, BRD3, ZNRF3, SIRAL2, HLA-DQA1, HLA-A, CEP89, ROS1, IRS2, CHMP2A, RIBC2, TFEB, TOX2, ARHGAP20, OR2I1, FUT2, FMN2, RPS5, TRIM4, WNT4, PSORS1C2, HSPG2, MZF1, BMP2, ENTPD7, ATXN10, SLC27A5, TMX1, FDX1, ZFP57, BORCS7, HPGD, SFMBT1, ITIH4, NT5DC2, ABHD12B, FADS1, HLA-DQA2, DYNLRB1, HLA-C, ZNF132, HLA-DRB5
Column: 41467_2024_47399_MOESM4_ESM.xlsx-Supplementary_Data_13-Unnamed_1

Genes (80): GMEB2, PDGFB, LRP1, CNTN2, WNT7B, BMP7, NKX2-3, PREX1, RIBC2, IGFBP3, RUNX2, TTLL13, CLDN3, DIP2B, SLC6A7, LAMA5, STMN3, YBEY, GREM1, TET2, NEK4, TBX3, RPS5, HIVEP1, WBP1L, PYGL, PNKD, TERT, CERS5, LCT, LY86, SMC1B, ADAMTS9, FHL3, NID2, ZMIZ1, TMEM91, SENP8, VAV2, LAMC2, CDH1, GJC3, SFMBT1, SKOR1, ERGIC1, TNFSF18, LGR6, BMP4, ITIH4, ATF1, CCM2, ABHD12B, FASTKD4, FADS2, NXN, ANO1, SHISA4, ABHD11, PANK1, SPATC1L, SMAD7, METRNL, TOX2, DYNLRB1, NTN4, COL4A2, CDKN1A, BCKDHA, CUX2, DACT1, SMAD6, LSS, SMAD9, EDN1, HSPG2, SIRAL2, ARPC2, BRD3, STK39, PLEKHG6
Column: 41467_2024_47399_MOESM4_ESM.xlsx-Supplementary_Data_14-Unnamed_2

Genes (92): ASAH2B, IRS2, BRD3OS, SF3A3, NT5DC2, B3GNT8, ITIH4, POU5F1B, TFEB, WNT4, RPS5, LMOD1, BRD3, HIVEP1, ABHD12B, TSPAN8, RTRAF, CIB1, OR2I1, PNKD, MAP1LC3A, PSORS1C2, ARHGAP20, PCNT, FADS1, NIN, ENTPD7, OR2AE1, AS3MT, HLA-A, HLA-C, PSORS1C1, PYGL, POU2AF2, CELA3B, STIMATE, SMAD9, POLR1H, HLA-DQB2, NUDT2, MTF1, TRIM4, HLA-DOB, HLA-DQB1, FDX1, SPATC1L, PILRB, SRPK1, HLA-DRB5, PANK1, TMX1, HLA-F, YBEY, ZFP90, HLA-DQA1, ROS1, DACT1, BORCS7, FUT3, BMP2, LRP1, HLA-DRB1, TMBIM1, STK39, PILRA, POU2AF3, ZFP57, ARPC2, FHL3, SFMBT1, CCHCR1, LSS, DIP2B, PRICKLE2, ASAH2, ZNF584, TOX2, KIF20B, POU5F1, RBBP8NL, NID2, METRNL, RHPN2, TET2, FMN2, ZNRF3, CEP89, MYORG, DCBLD1, HSPG2, HLA-DQA2, HPGD
Column: 41467_2024_47399_MOESM4_ESM.xlsx-Supplementary_Data_15-Unnamed_3

Genes (27): GOLGA4, CHMP2A, GOLGA8N, BCL11B, RPS5, ABHD11, ATP6V1G2, ATXN10, PSORS1C1, ACTR1B, CLDN4, PARD6B, PTGER3, HLA-A, TRIM28, SLC27A5, SIRAL2, TRPC6, ZNF584, EPM2AIP1, RIBC2, FUT2, MLH1, MZF1, ANKRD36, ZNF132, METTL27
Column: 41467_2024_47399_MOESM4_ESM.xlsx-Supplementary_Data_16-Unnamed_3

Genes (69): FASTKD4, HSPG2, BCKDHA, BMP4, LY86, ADAMTS9, PYGL, LRP1, WNT7B, PREX1, WBP1L, PNKD, TOX2, LAMA5, NTN4, SMAD6, PDGFB, BMP7, SMAD9, GMEB2, ARPC2, FHL3, RPS5, NKX2-3, LAMC2, DYNLRB1, ABHD12B, EDN1, SENP8, SMAD7, TERT, STK39, CDH1, DIP2B, SLC6A7, NID2, BRD3, TNFSF18, SHISA4, SFMBT1, YBEY, NEK4, GJC3, CDKN1A, PANK1, LSS, ITIH4, STMN3, TET2, RUNX2, SKOR1, PLEKHG6, SPATC1L, ERGIC1, METRNL, GREM1, HIVEP1, FADS2, TMEM91, ATF1, NXN, TTLL13, ANO1, CUX2, TBX3, CCM2, CERS5, DACT1, ZMIZ1
Column: 41467_2024_47399_MOESM4_ESM.xlsx-Supplementary_Data_18-Unnamed_4

Genes (11): ABHD11, LGR6, SMC1B, CNTN2, CLDN3, VAV2, LCT, IGFBP3, SIRAL2, COL4A2, RIBC2
Column: 41467_2024_47399_MOESM4_ESM.xlsx-Supplementary_Data_19-Unnamed_4

Genes (251): MKLN1, UBXN4, ZSCAN21, FASTKD4, STMN3, PKM, PPP1R21, TRPC6, ABHD11, BRD3OS, NKX2-3, ZNF394, CNTN2, RIBC2, SMAD6, DACT1, ERGIC1, ITIH4, MYL12B, CCM2, MYORG, MICB, MYC, TGIF1, HLA-A, TMEM270, PCK1, HIVEP1, KLF5, SKOR1, IGFBP3, TTLL13, ZNF774, CDX1, UGT8, ZMIZ1, CUX2, MYL12A, TMBIM1, CCDC117, METRNL, CTDSP1, ZFP57, HSPG2, TRIM4, TCF7L2, NGRN, WNT7B, SACK1E, RHBDD3, NIN, POU2AF3, LRRC34, FKBP5, PRICKLE2, CDKN2B, NTN4, BORCS7, DCBLD1, MYRF, TCF21, PRRC2A, ACTR1B, ZFP90, SMAD9, FUT3, PDGFB, DBP, GAPDH, TNS3, OR2AE1, PREX1, BMP2, SMAD7, RBBP8NL, NUDT2, FHL3, CHMP2A, IRS2, WNT4, BMP7, BRD3, NUAK2, SHISA4, ZNRF3, STK36, PANK1, ANKRD36, SPATC1L, EDN1, CLDN4, ZNF132, BAMBI, POU5F1, CDKN1A, POU2AF2, PSORS1C1, HLA-C, ARHGAP20, SMC1B, FEN1, ENTPD7, HLA-DRB1, BUD23, ANO1, FADS1, TGFB1, PSORS1C2, SENP8, CCDC85C, CEP89, TSPAN8, DSTYK, DCAF12, EWSR1, FMN2, ARPC2, GJC3, TMEM91, DYNLRB1, ROS1, LCT, CCHCR1, TNFSF18, MAP1LC3A, VAV2, LY86, LAMA5, GMEB2, VAMP1, SOX9, VIL1, CHEK2, CSNK2B, CLDN3, TMEM258, ADAMTS9, WBP1L, SLCO2A1, ATXN10, EPM2AIP1, UBE2V1, HLA-DRB5, HLA-DQB2, FUT2, SRPK1, RPS5, CD9, ABHD12B, B3GNT8, ATP6V1G2, TNFRSF1A, VPS37D, DIP2B, LGR6, CEBPB, STK39, PYGL, RTRAF, METTL27, HSCB, UBE2M, NEK4, BAZ1B, ASAH2B, ASAH2, BCKDHA, HLA-DQA1, CELA3B, HLA-DOB, LSS, CERS5, PNKD, CDH1, NXN, SFMBT1, GPANK1, GOLGA8N, TBX3, MTF1, HLA-DQA2, BMP4, LAMC2, TERT, BCL9L, BOC, BCL11B, RUNX2, AAMP, HLA-DQB1, USP12, PCNT, SF3A3, SIRAL2, PTGER3, BCS1L, RHPN2, HPGD, CIB1, PILRB, RBM38, PARD6B, SLC27A5, LMOD1, PILRA, GREM1, TMX1, AS3MT, TOX2, RAB3GAP1, PTPN1, KIF20B, LAMC1, RREB1, FADS2, GAS2L1, MTAP, NID2, TFEB, MYNN, STIMATE, MYH7B, SLC6A7, LTBR, EIF4H, POLR1H, SMAD3, ATF1, POU5F1B, FDX1, LRP1, ZNF584, OR2I1, TAPBPL, NT5DC2, GOLGA4, MZF1, TET2, XBP1, COL4A2, KREMEN1, GDPGP1, TRIM28, ACTRT3, GOT1, MLH1, INPP5B, STX1A, HLA-F, YBEY, PLEKHG6
Column: 41467_2024_47399_MOESM4_ESM.xlsx-Supplementary_Data_20-Unnamed_1

Genes (52): FUT3, BCL9L, GREM1, WNT4, SFMBT1, NXN, RREB1, BRD3, CDKN1A, TMBIM1, TCF7L2, POU5F1B, LRP1, LMOD1, KLF5, PLEKHG6, TCF21, BOC, DCBLD1, TRIM28, PREX1, TET2, FHL3, PTPN1, UGT8, HIVEP1, FASTKD4, LAMC1, ACTR1B, BMP2, RIBC2, DACT1, TNS3, DCAF12, STK39, PARD6B, SMAD9, ERGIC1, SOX9, PDGFB, TSPAN8, TFEB, RBBP8NL, TERT, TRPC6, TRIM4, CDX1, RHPN2, SMAD3, BAMBI, ZNRF3, BMP4
Column: 41467_2024_47399_MOESM4_ESM.xlsx-Supplementary_Data_20-Unnamed_4

Genes (52): ABHD11, FHL3, PNKD, ARHGAP20, LMOD1, ZFP90, TRIM28, ABHD12B, CERS5, HLA-DRB1, CDH1, LAMC1, RBBP8NL, POU5F1B, RHPN2, DIP2B, OR2AE1, LRP1, TFEB, DCBLD1, PARD6B, CCHCR1, PTPN1, HLA-A, ARPC2, ASAH2B, TRIM4, TET2, MAP1LC3A, BMP2, ATF1, SF3A3, TMBIM1, TMEM258, FASTKD4, ACTR1B, FDX1, ZNRF3, CEP89, PYGL, HLA-DRB5, HLA-DQA2, NIN, PDGFB, DACT1, BRD3, WNT4, SMAD9, SFMBT1, PREX1, LAMC2, NID2
Column: 41467_2024_47399_MOESM4_ESM.xlsx-Supplementary_Data_20-Unnamed_5

Genes (12): PARD6B, LRP1, SFMBT1, ATP6V1G2, PYGL, MYH7B, SF3A3, MAP1LC3A, CCHCR1, ARPC2, ACTR1B, DACT1
Column: 41467_2024_47399_MOESM4_ESM.xlsx-Supplementary_Data_20-Unnamed_6

Genes (27): ENTPD7, POU5F1B, LAMC1, ABHD12B, LRP1, DIP2B, TET2, FHL3, CCHCR1, FDX1, SFMBT1, ARHGAP20, NIN, TFEB, CHMP2A, METRNL, TMBIM1, HLA-DRB5, DACT1, RBBP8NL, RHPN2, BMP2, SMAD9, PNKD, LAMC2, PYGL, TRPC6
Column: 41467_2024_47399_MOESM4_ESM.xlsx-Supplementary_Data_20-Unnamed_7

Genes (41): EDN1, HLA-DRB5, NKX2-3, FHL3, ACTR1B, BMP2, FADS1, HLA-DQA2, POU5F1B, ARPC2, SMAD7, SMAD6, DIP2B, ASAH2, PNKD, ZMIZ1, ZNF132, LAMA5, CERS5, ASAH2B, ATF1, SMAD9, STMN3, HLA-DQA1, FADS2, PSORS1C2, MICB, ITIH4, SF3A3, ZNF584, TMBIM1, TRPC6, DACT1, UBE2M, FUT2, HLA-DQB1, TOX2, LRP1, SFMBT1, PSORS1C1, HLA-DRB1
Column: 41467_2024_47399_MOESM4_ESM.xlsx-Supplementary_Data_20-Unnamed_8

Genes (134): ACTRT3, HIVEP1, ZNF584, CELA3B, HSPG2, CDH1, METRNL, BCL11B, RIBC2, ACTR1B, DACT1, CERS5, PREX1, ASAH2B, LY86, RUNX2, SLCO2A1, IRS2, CIB1, ATXN10, SMAD7, GREM1, SMAD9, VAV2, SOX9, SPATC1L, BAMBI, NXN, FUT2, MTAP, RBM38, PTPN1, OR2I1, ARHGAP20, TCF21, DIP2B, CDKN1A, GOT1, ZNF774, DCBLD1, RREB1, BORCS7, LMOD1, PCNT, NID2, SMAD3, SFMBT1, LRP1, TBX3, FDX1, USP12, ABHD12B, AS3MT, RBBP8NL, TRIM4, FMN2, TNFSF18, ATF1, PTGER3, DCAF12, TMEM258, TET2, LGR6, TERT, TNS3, CEBPB, NIN, CNTN2, SMAD6, BMP7, ENTPD7, BOC, BMP2, ZFP90, KLF5, BRD3, SRPK1, PYGL, CUX2, TCF7L2, HPGD, ERGIC1, BCL9L, TOX2, MYNN, GOLGA8N, IGFBP3, LAMC1, TFEB, PLEKHG6, BMP4, FASTKD4, FHL3, TGIF1, FUT3, TRIM28, PRICKLE2, TMBIM1, TRPC6, NTN4, POU5F1B, LCT, EDN1, CDX1, MLH1, MYC, WNT7B, ABHD11, ANO1, RHPN2, PDGFB, PANK1, MYH7B, UGT8, LRRC34, ZMIZ1, COL4A2, MAP1LC3A, SENP8, KIF20B, STMN3, TSPAN8, ZNRF3, STK39, PARD6B, WNT4, ADAMTS9, B3GNT8, MYL12A, PPP1R21, GOLGA4, LSS, MYL12B, CDKN2B
Column: 41467_2024_47399_MOESM4_ESM.xlsx-Supplementary_Data_21-Table_S21_Differential_gene_expression_alysis_for_the_136_credible_target_genes_across_nine_cell_types_in_colon_tissue

Paper: PMC11053150
